Gene lists read by software from the paper's tables and supplementary files (Rummagene). Names were converted to human gene symbols, whatever the organism studied; row order is not kept.

Genes (1615): AAAS, AARS2, ABAT, ABCA1, ABCA12, ABCA3, ABCB8, ABCC2, ABCD1, ABHD12, ABHD5, ACAD9, ACADM, ACADS, ACADSB, ACADVL, ACE, ACKR1, ACOX1, ACP2, ACSL1, ACTA2, ACTC1, ACTN2, ACVR1, ACVR2B, ACVRL1, ADA, ADAM10, ADAM9, ADAMTS10, ADAMTS17, ADAMTS2, ADAR, ADCY9, ADGRG1, ADH1C, ADIPOR1, ADK, ADNP, ADORA2A, ADRA2A, ADRB2, ADSL, AFF2, AFP, AGA, AGK, AGL, AGPS, AGT, AGTR1, AGTR2, AGXT, AHCY, AHI1, AICDA, AIFM1, AIP, AIPL1, AKR1D1, AKT1, ALAD, ALAS2, ALCAM, ALDH18A1, ALDH1A3, ALDH3A2, ALDH4A1, ALDH5A1, ALDH6A1, ALDH7A1, ALDOB, ALG11, ALG6, ALG9, ALK, ALOX12B, ALOXE3, ALPL, ALS2, ALX4, AMACR, AMPD2, AMPD3, AMT, ANAPC10, ANG, ANGPT1, ANK1, ANK2, ANKH, ANKRD1, ANKRD26, ANO5, ANTXR2, AP4B1, AP5Z1, APC, APEX1, APLN, APOC2, APOC3, APOL6, APP, APTX, AQP1, AQP2, AR, ARAP1, ARC, ARFGEF2, ARG1, ARHGEF6, ARL13B, ARL6, ARSA, ARSB, ART4, ASAH1, ASIP, ASL, ASPM, ASXL1, ATF3, ATF5, ATL1, ATM, ATP1A3, ATP2A2, ATP2B4, ATP6V0A1, ATP6V0A2, ATP6V0A4, ATP7B, ATP8B1, ATPAF2, ATR, AVPR1A, AXIN1, AXIN2, B4GALT1, BAAT, BAG3, BANF1, BAP1, BARD1, BBS1, BBS12, BBS2, BBS4, BBS7, BCHE, BCKDHA, BCKDHB, BCL2, BCL2L11, BCL9, BCS1L, BDKRB2, BEST1, BGLAP, BIN1, BIRC5, BLK, BLM, BLOC1S3, BMP1, BMP2, BMP4, BMPER, BMPR1A, BMPR1B, BMPR2, BPNT2, BRAF, BRCA1, BRCA2, BRIP1, BRWD3, BSCL2, BSG, BTC, BTD, BTN2A1, C12orf43, C12orf57, C19orf12, C1QTNF5, C9orf72, CABP4, CACNA1C, CACNA1S, CACNA2D4, CACNB2, CACNB4, CAMLG, CANT1, CARD9, CASP10, CASP3, CASP7, CASP8, CASQ2, CAV1, CAV3, CAVIN1, CBL, CBR1, CBS, CC2D2A, CCBE1, CCDC39, CCDC40, CCDC92, CCL26, CCNA2, CCNB1, CCNE1, CCR5, CCT5, CD14, CD1A, CD226, CD274, CD2AP, CD36, CD3D, CD3E, CD40, CD44, CD46, CD55, CDA, CDAN1, CDC42, CDC73, CDH1, CDH23, CDH3, CDK4, CDK5R1, CDK5RAP2, CDKN1B, CDKN1C, CDKN2A, CDKN2B, CDON, CELSR2, CEP152, CEP290, CEP41, CEP68, CERKL, CETP, CFAP410, CFAP418, CFC1, CFH, CFHR5, CFTR, CGA, CHD7, CHEK2, CHI3L1, CHIT1, CHN1, CHRM2, CHRNA2, CHRNA3, CHRNA4, CHRNA7, CHRNB1, CHRNB2, CHRNB3, CHRND, CHRNE, CHST3, CHST6, CIITA, CISH, CLCN5, CLCN7, CLCNKB, CLDN14, CLDN16, CLDN19, CLN3, CLN5, CLN6, CLOCK, CLU, CNGA1, CNGA3, CNGB3, CNNM2, CNNM4, CNR1, CNTNAP2, COCH, COG5, COG6, COG7, COL11A1, COL17A1, COL18A1, COL1A1, COL1A2, COL3A1, COL4A1, COL4A2, COL4A3, COL4A4, COL5A1, COL5A2, COL6A1, COL9A1, COL9A2, COLQ, COMP, COQ2, COQ8A, COQ9, COX10, COX15, CP, CPA6, CPAP, CPB2, CPEB4, CPLANE1, CPLX2, CPOX, CPS1, CR2, CRB1, CREB3L4, CRH, CRHR1, CRP, CRPPA, CRTAP, CRX, CRYAB, CSF1R, CSRP3, CST3, CSTB, CTC1, CTH, CTLA4, CTNS, CTRC, CTSA, CTSC, CTSD, CTSK, CTSL, CUBN, CUL3, CUL7, CXCL12, CXCL8, CXCR1, CXCR2, CYCS, CYLD, CYP11B1, CYP11B2, CYP17A1, CYP19A1, CYP1B1, CYP21A2, CYP24A1, CYP27B1, CYP2A6, CYP2E1, CYP3A4, CYP3A5, CYP4F22, CYP4V2, D2HGDH, DARS2, DBH, DBT, DCAF17, DCC, DCLRE1C, DCN, DCTN1, DDAH2, DDB2, DDOST, DDR2, DDX39B, DEFB1, DES, DGUOK, DHCR24, DHCR7, DHDDS, DHFR, DHODH, DIAPH1, DIAPH3, DICER1, DIO1, DIS3L2, DKC1, DLAT, DLD, DLX3, DMBT1, DMD, DMP1, DNAAF1, DNAAF19, DNAAF3, DNAAF4, DNAH11, DNAH5, DNAJB6, DNAJC19, DNAJC5, DNAL1, DNM1L, DNMT1, DNMT3B, DOLK, DPAGT1, DPM2, DPP6, DPYD, DPYS, DPYSL2, DRD1, DRD3, DROSHA, DSC2, DSG2, DSP, DST, DTNA, DTNBP1, DUOX2, DYM, DYNC1H1, DYNC2H1, DYSF, E2F1, E2F4, EARS2, EDAR, EDARADD, EDN2, EDN3, EDNRA, EDNRB, EFEMP1, EFHC1, EFNA5, EFNB1, EFNB2, EGF, EGFR, EGLN1, EGR2, EIF2AK3, EIF2B1, ELANE, ELN, ELOVL4, ELP1, ELP4, ENAM, ENG, ENOX1, ENPP1, EP300, EPAS1, EPCAM, EPHA2, EPOR, ERCC1, ERCC2, ERCC4, ERCC5, ERCC6, ERCC8, ESR1, ESRRB, ETFA, ETFDH, ETHE1, EVC, EXOSC3, EXT1, EXT2, EYA1, EYA4, EYS, F11, F2, F5, F7, F8, F9, FA2H, FABP2, FADS1, FAM161A, FANCA, FANCC, FANCF, FANCG, FANCL, FAS, FASLG, FASTKD2, FBLN5, FBN1, FBP1, FBXL4, FBXW4, FCGR2B, FDPS, FECH, FERMT1, FGB, FGD4, FGF14, FGF2, FGF20, FGF23, FGF9, FGFR1, FGFR2, FGFRL1, FKTN, FLCN, FLNB, FLVCR1, FLVCR2, FMO1, FMO3, FMR1, FN3KRP, FOXC1, FOXD3, FOXF1, FOXF2, FOXH1, FOXL1, FOXL2, FOXP1, FOXP2, FOXP3, FOXRED1, FRAS1, FREM1, FREM2, FRMD6, FRMD7, FSHR, FTH1, FTL, FTO, FUS, FXN, FXYD2, FYCO1, FZD4, FZD6, G6PC1, G6PC3, GAA, GABRA1, GABRA6, GABRG2, GAD1, GAD2, GALC, GALE, GALNS, GALNT3, GAN, GATA2, GATA3, GATA4, GATAD2A, GCDH, GCH1, GCK, GCM2, GCNT2, GCSH, GDAP1, GDF5, GDF6, GFAP, GFI1, GFI1B, GFM1, GFPT1, GFPT2, GGCX, GGH, GHR, GHRHR, GHSR, GIMAP5, GINS1, GJA1, GJA5, GJB1, GJB2, GJB3, GJB6, GJC2, GLA, GLB1, GLDC, GLI3, GLIS2, GLIS3, GLO1, GLRA1, GLRB, GLUD1, GLUL, GM2A, GNAI2, GNAT1, GNAT2, GNE, GNPAT, GNPTAB, GNRH1, GNRHR, GNS, GORAB, GOSR2, GP1BB, GPATCH3, GPC6, GPD1L, GPM6A, GPR75, GPSM2, GREM1, GRHPR, GRIN2A, GRIN2B, GRIP1, GRM3, GRM7, GRN, GSDME, GSN, GSTM3, GSTM4, GTF2H1, GUCA1B, GUCY2D, GUSB, GYS1, GYS2, HABP2, HADHA, HAL, HAMP, HARS1, HAVCR1, HAVCR2, HAX1, HBA2, HBB, HBD, HBEGF, HBG2, HBS1L, HDAC6, HEPACAM, HES7, HEXA, HFE, HGD, HGF, HGSNAT, HJV, HLA-A, HLA-B, HLA-C, HLA-DMB, HLA-DOA, HLA-DPB1, HLA-DQA1, HLA-DQB1, HLA-DRA, HLA-G, HLCS, HMBS, HMCN1, HMGA2, HMGCL, HMOX2, HNF1A, HNF1B, HNF4A, HNMT, HNRNPA0, HOGA1, HOMER1, HOXA1, HOXA2, HOXB5, HPGD, HPS1, HPS4, HPS5, HR, HSD11B1, HSD11B2, HSD17B1, HSD17B13, HSD17B4, HSD3B7, HSF4, HSPA1A, HSPA1B, HSPB1, HSPB8, HSPD1, HSPG2, HTR1B, HTR3E, HTR5A, HTRA2, HYAL1, HYCC1, HYLS1, ICAM1, ICOS, ICOSLG, IFITM3, IFNG, IFNGR1, IFRD1, IFT140, IFT43, IFT80, IGF1, IGF1R, IGF2, IL10RA, IL12A, IL12B, IL12RB1, IL17A, IL17RA, IL1B, IL1R1, IL2RA, IL2RG, IL36RN, IL6R, IL7R, ILRUN, IMPG2, INF2, INHA, INPP5E, INS, INSIG1, INSR, IPO9, IQCB1, IRF5, IRF6, IRF8, IRGM, IRS1, ISCU, ITGA2, ITGA6, ITGA7, ITGAV, ITGB2, ITGB5, ITK, ITPR1, ITPR2, IVD, IYD, JAG1, JAK3, JUP, KANSL1, KARS1, KAT6B, KBTBD13, KCNA1, KCNE1, KCNE3, KCNH2, KCNJ1, KCNJ10, KCNJ11, KCNJ13, KCNJ2, KCNJ5, KCNJ9, KCNMA1, KCNQ1, KCNV2, KDR, KHK, KIAA0586, KIF1A, KIF1B, KIF5A, KIF5B, KIT, KLF11, KLHDC8B, KLHL3, KLK8, KMT2D, KMT5A, KRAS, KRIT1, KRT18, KRT19, KRT81, LAMA1, LAMB2, LAMC2, LAMP2, LAMTOR2, LARGE1, LARP7, LBR, LCA5, LDB3, LDHA, LDHB, LDLR, LGI1, LHCGR, LHFPL5, LHX3, LHX4, LIFR, LIG4, LIN28A, LIPA, LIPG, LITAF, LMAN1, LMBR1, LMBRD1, LMNA, LMNB1, LMX1B, LOXHD1, LPIN1, LPIN2, LPL, LRAT, LRP2, LRP4, LRPPRC, LRRK2, LRTOMT, LST1, LTA, LTBP2, LUM, LYST, LYZ, MAK, MAN1B1, MAP2K1, MAP2K5, MAPK10, MAPT, MARVELD2, MASTL, MAT1A, MATR3, MAU2, MAX, MBD5, MBL2, MC1R, MC2R, MCCC1, MCCC2, MCFD2, MCM4, MCPH1, MDM4, MECP2, MEF2C, MEFV, MEGF10, MEIS1, MEN1, MFN2, MFSD8, MGAT2, MGP, MIER3, MIP, MKKS, MKRN2, MLC1, MLH1, MLH3, MLXIPL, MLYCD, MMAA, MMAB, MMACHC, MMADHC, MMP13, MMP2, MMP9, MMUT, MOCS1, MOCS2, MPDU1, MPL, MPZ, MRAP, MRAS, MRE11, MRPS16, MS4A6A, MSH2, MSH6, MSTN, MSX1, MSX2, MTAP, MTHFD1L, MTHFR, MTMR2, MTR, MTRFR, MTRR, MUC17, MUTYH, MVK, MYBPC1, MYCL, MYH11, MYH14, MYH7, MYH8, MYLK, MYLK2, MYO15A, MYO1F, MYO3A, MYO5B, MYO6, MYO7A, MYOC, MYOT, MYOZ2, NAGA, NBN, NCALD, NCF1, NDE1, NDP, NDRG1, NDUFA10, NDUFA11, NDUFA2, NDUFA9, NDUFAF1, NDUFAF4, NDUFS1, NDUFS2, NDUFS6, NDUFS7, NDUFS8, NDUFV1, NEFL, NEK8, NEU1, NEXN, NF1, NF2, NFKBIA, NFU1, NHLRC1, NHP2, NHS, NIPA1, NIPAL4, NIPBL, NKX2-5, NLRC5, NLRP1, NLRP3, NLRP6, NLRX1, NOD2, NODAL, NOP10, NOS1, NPAS2, NPC1, NPHP3, NPHS1, NPHS2, NPPA, NPY1R, NR1I2, NR2E1, NR2E3, NR3C1, NR3C2, NR4A2, NRAS, NRL, NRXN1, NSD1, NSD2, NSDHL, NSMAF, NSUN2, NT5C2, NUBPL, NUP160, OAT, OBSL1, OLR1, OPA1, OPA3, OPTN, ORC6, OTC, OTOF, OTX2, OXCT1, PACS1, PAFAH1B1, PAH, PALB2, PANK2, PARP1, PAX3, PAX6, PAX8, PAX9, PCARE, PCCA, PCDH15, PCK1, PCNT, PCSK1, PCSK9, PDE4D, PDE6A, PDE6B, PDE6C, PDE8B, PDGFC, PDGFRA, PDHA1, PDHX, PDP1, PDSS2, PDX1, PDYN, PEPD, PEX1, PEX10, PEX12, PEX13, PEX16, PEX19, PEX2, PEX26, PEX3, PEX5, PEX6, PEX7, PFKM, PGAP1, PHB1, PHEX, PHF11, PHGDH, PHKA1, PHKG2, PHOX2B, PHYH, PIGN, PIGQ, PIGV, PIKFYVE, PINK1, PITPNM3, PITX2, PIWIL1, PJVK, PKD1, PKD2, PKHD1, PKP1, PKP2, PLAU, PLCB1, PLCE1, PLEKHG5, PLIN4, PLK1, PLOD1, PLOD2, PMM2, PMP22, PMS1, PMS2, PNP, PNPLA1, PNPO, POLE, POLG, POLH, POLK, POLR1D, POLR1G, POLR3A, POLR3B, POMC, POMGNT1, POMP, POMT1, POMT2, PON1, POU1F1, PPIB, PPOX, PPT1, PRCD, PRDM5, PRF1, PRICKLE1, PRICKLE2, PRKAG2, PRKAR1A, PRKCG, PRKN, PRKRA, PRND, PRNP, PROC, PROCR, PROM1, PROS1, PRPF3, PRPF31, PRPH, PRPH2, PRRT2, PRSS12, PSAP, PSEN1, PSEN2, PSENEN, PSMA6, PSPH, PTCH1, PTEN, PTGDR2, PTGFR, PTGS2, PTH, PTPN11, PTPN22, PUS1, PYCR1, PYGL, PYGM, RAB18, RAB23, RAB27A, RAB33B, RAB3GAP1, RAB3GAP2, RAB7A, RAD50, RAD51, RAD51C, RAD51D, RAD52, RAF1, RAG1, RAG2, RAN, RAP1A, RAPSN, RARS2, RASA1, RASGRP2, RAX2, RB1, RBM20, RBM8A, RBP3, RD3, RDH12, RDH5, RDX, REEP1, RET, RETN, REV3L, RFT1, RFX5, RFXAP, RGS2, RGS4, RGS6, RHO, RIMS1, RIPK4, RLBP1, RNASE3, RNASEH2B, RNASEH2C, RNASET2, ROBO2, ROBO3, ROGDI, ROM1, ROR2, RP1, RP2, RPA2, RPGRIP1L, RPL27, RPS24, RPS26, RPS6KA1, RRM2B, RSPH4A, RTN2, RUNX1, RUNX2, RXRG, RYR1, RYR2, RYR3, S100B, SACS, SALL1, SAMHD1, SARS2, SBF2, SC5D, SCD, SCN1A, SCN1B, SCN3B, SCN4A, SCN4B, SCN5A, SCN8A, SCN9A, SCNN1A, SCO1, SCO2, SDCCAG8, SDHA, SDHAF2, SDHC, SDHD, SEC63, SELENOF, SELENON, SELL, SEMA4A, SEPSECS, SEPTIN9, SERAC1, SERPINA1, SERPINC1, SERPINE1, SERPING1, SERPINH1, SETBP1, SETX, SGCA, SGCB, SGCG, SGSH, SH3BP2, SH3GL2, SH3PXD2B, SH3TC2, SHOC2, SHOX, SHOX2, SIGMAR1, SIL1, SIM1, SIRPG, SIX1, SIX6, SKIC2, SLC11A2, SLC12A1, SLC12A2, SLC12A3, SLC12A4, SLC12A6, SLC16A1, SLC17A5, SLC17A8, SLC18A2, SLC19A2, SLC19A3, SLC1A3, SLC20A2, SLC22A12, SLC22A3, SLC24A1, SLC25A19, SLC25A20, SLC25A22, SLC25A3, SLC26A2, SLC26A3, SLC26A4, SLC26A5, SLC29A3, SLC2A1, SLC2A10, SLC2A2, SLC30A10, SLC33A1, SLC35A1, SLC35C1, SLC35D4, SLC37A4, SLC40A1, SLC45A2, SLC46A1, SLC47A2, SLC4A1, SLC4A4, SLC52A3, SLC5A1, SLC5A5, SLC6A14, SLC6A2, SLC6A20, SLC6A4, SLC6A5, SLC7A7, SLC9D1, SLCO1B3, SLITRK1, SLX4, SMAD3, SMAD4, SMAD9, SMARCA4, SMARCAL1, SMARCB1, SMC1B, SMC3, SMC4, SMPD1, SNAI2, SNAP29, SNCA, SNCAIP, SNRNP200, SNRPB, SNRPN, SNTA1, SOD1, SOHLH1, SORT1, SOS1, SOX10, SOX9, SP7, SPARC, SPART, SPAST, SPATA16, SPATA7, SPG11, SPG7, SPINK1, SPP1, SPTA1, SPTLC2, SRD5A2, SRD5A3, SRY, SSTR2, ST3GAL5, STAR, STAT1, STAT3, STIL, STIMATE, STK11, STRA6, STS, STX11, STX16, STXBP1, SUCLA2, SUCLG1, SUFU, SULT1A1, SUMO1, SUOX, SYCP3, SYK, SYNE1, SYNE2, SYP, TACSTD2, TAF1, TANGO2, TARDBP, TAT, TBC1D24, TBCD, TBCE, TBX21, TBX3, TBX5, TBX6, TBXA2R, TCF21, TCF4, TCIRG1, TCP1, TCTN1, TCTN2, TDP1, TEK, TF, TFAM, TFAP2A, TFAP2B, TFCP2, TGFB1, TGFB2, TGFB3, TGFBR1, TGFBR2, TGM1, THAP1, THBD, THBS2, THEM4, THPO, THRB, TIMP3, TINF2, TK2, TLR4, TMC1, TMED5, TMEM126A, TMEM127, TMEM138, TMEM216, TMEM237, TMEM260, TMEM43, TMEM67, TMEM70, TMPO, TMPRSS3, TNFAIP8, TNFRSF11B, TNFRSF13C, TNFRSF1A, TNFRSF1B, TNFSF11, TNNI3, TNNT2, TNNT3, TOPORS, TOR1A, TOX3, TP53, TP63, TPH2, TPI1, TPM1, TPM3, TPMT, TPP1, TRDN, TREM2, TRIM32, TRIM37, TRIP11, TRMU, TRPC6, TRPM4, TRPM6, TRPS1, TRPV3, TSC1, TSC2, TSEN2, TSEN34, TSFM, TSHR, TSLP, TSPAN12, TST, TTC19, TTC21B, TTC8, TTN, TTR, TUBA1A, TUBB4A, TUFM, TULP1, TUSC3, TWNK, TYK2, TYMP, TYMS, TYR, TYRP1, UBE2B, UBIAD1, UBQLN2, UCP3, UGT2A3, UGT2B15, UMOD, UMPS, UNC119, UNC13D, UNG, UPB1, UQCRQ, UROD, USF1, USH1G, USH2A, USP24, VANGL1, VAPB, VCAN, VCL, VCP, VDR, VEGFA, VHL, VIP, VIPR1, VKORC1, VLDLR, VPS13A, VPS13B, VPS33B, VPS35, VRK1, VSX1, VSX2, WDPCP, WDR35, WDR36, WDR72, WFS1, WHRN, WNK1, WNT5A, WNT6, WNT9B, WRAP53, WRN, WT1, XIAP, XPC, XPNPEP3, XYLT1, YARS1, ZBTB33, ZEB2, ZFYVE26, ZIC2, ZMPSTE24, ZNF202, ZNF350, ZNF408, ZNF41, ZNF469, ZNF513, ZNF627, ZNF644, ZNF664, ZNF81, ZNRF3
Column: elife-97682-supp1.xlsx-Sup_T2_metaTable-GeneSymbol

Genes (71): ADAR, CELF1, CELF2, CPEB1, CPEB2, CPEB4, DAZAP1, DDX19B, DHX58, DHX9, EIF4A3, ELAVL1, ELAVL2, ELAVL3, ELAVL4, ERI1, F2, FMR1, FUS, GRSF1, HNRNPA1, HNRNPC, HNRNPF, HNRNPH1, HNRNPH2, HNRNPH3, HNRNPK, HNRNPL, HNRNPU, IFIH1, IGF2BP3, KHDRBS1, KHDRBS2, KHDRBS3, KHSRP, MBNL1, NOVA1, NOVA2, NXF1, PABPC1, PCBP1, PCBP2, PPIE, PPRC1, PTBP1, PTBP2, RBMX, RC3H1, RIGI, RNASEL, SART3, SFPQ, SRP14, SRP19, SRP54, SRP68, SRSF1, SRSF10, SRSF11, SRSF2, SRSF9, SSB, SYNCRIP, TIA1, TIAL1, TRA2B, U2AF2, XPO5, YBX1, ZFP36, ZNF346
Column: elife-97682-supp3.xlsx-sT4_feature_group_HEK_5utr-Gene

Genes (64): ADAR, CELF1, CELF2, CPEB1, CPEB4, DAZAP1, DDX19B, DHX58, DHX9, EIF4A3, ELAVL1, ELAVL3, ELAVL4, ERI1, FMR1, FUS, GRSF1, HNRNPA1, HNRNPC, HNRNPCL1, HNRNPD, HNRNPF, HNRNPH1, HNRNPH2, HNRNPH3, HNRNPK, HNRNPU, IGF2BP2, IGF2BP3, IGHMBP2, KHDRBS1, KHDRBS2, KHDRBS3, KHSRP, MBNL1, NOVA1, NOVA2, NXF1, PABPC1, PABPC4, PCBP1, PCBP2, PPIE, PTBP1, RALY, RBM5, RBMX, RNASEL, SART3, SFPQ, SRP19, SRP54, SRP68, SRSF1, SRSF10, SRSF2, SSB, SYNCRIP, TARDBP, TIA1, TIAL1, U2AF2, XPO5, ZFP36
Column: elife-97682-supp3.xlsx-sT4_feature_group_HEK_3utr-Gene

Genes (67): ADAR, CELF1, CELF2, CPEB1, CPEB2, CPEB4, DDX19B, DHX58, DHX9, EIF4A3, ELAVL1, ELAVL2, ELAVL3, ELAVL4, F2, FUS, GRSF1, HNRNPA0, HNRNPA1, HNRNPA2B1, HNRNPC, HNRNPD, HNRNPF, HNRNPH1, HNRNPH2, HNRNPH3, HNRNPL, IFIH1, IGF2BP3, KHDRBS1, KHDRBS3, KHSRP, MBNL1, NONO, NOVA1, NUDT21, NXF1, PABPC1, PABPN1, PCBP2, PPIE, PPRC1, PTBP1, PTBP2, RBMX, RC3H1, RIGI, RNASEL, SRP14, SRP19, SRP54, SRP68, SRSF1, SRSF10, SRSF11, SRSF2, SRSF3, SRSF9, SSB, TIA1, TIAL1, TRA2B, U2AF2, XPO5, YBX1, ZFP36, ZNF346
Column: elife-97682-supp3.xlsx-sT4_feature_group_SH_5utr-Gene

Genes (74): ADAR, CELF1, CELF2, CPEB1, CPEB2, CPEB4, DAZAP1, DDX19B, DHX9, EIF4A3, ELAVL1, ELAVL2, ELAVL3, ELAVL4, ERI1, FMR1, FUS, GRSF1, HNRNPA1, HNRNPA2B1, HNRNPC, HNRNPCL1, HNRNPD, HNRNPF, HNRNPH1, HNRNPH2, HNRNPH3, HNRNPK, HNRNPL, HNRNPU, IGHMBP2, KHDRBS1, KHDRBS2, KHDRBS3, KHSRP, MBNL1, NONO, NOVA1, NOVA2, NUDT21, NXF1, PABPC1, PABPC4, PCBP1, PCBP2, PPIE, PTBP1, PTBP2, RALY, RBM5, RBMX, RC3H1, RIGI, RNASEL, SART3, SFPQ, SRP14, SRP19, SRP54, SRP68, SRSF10, SRSF2, SRSF3, SSB, SYNCRIP, TARDBP, TIA1, TIAL1, TRA2B, U2AF2, XPO5, YBX1, ZFP36, ZNF346
Column: elife-97682-supp3.xlsx-sT4_feature_group_SH_3utr-Gene

Genes (6): FMR1, HNRNPH2, NOVA1, PPIE, SRSF1, SRSF2
Column: elife-97682-supp4.xlsx-sT5_lasso_HEK_5utr-Gene

Genes (7): CELF1, IGF2BP3, PCBP2, PPIE, SRP68, SRSF1, SRSF2
Column: elife-97682-supp4.xlsx-sT5_lasso_HEK_3utr-Gene

Genes (10): ELAVL1, HNRNPA1, HNRNPH1, KHSRP, NOVA1, NXF1, PABPN1, RIGI, TRA2B, ZFP36
Column: elife-97682-supp4.xlsx-sT5_lasso_SH_5utr-Gene

Genes (79): A1CF, AGO2, AKAP1, ANKHD1, CELF2, CPEB1, CPEB4, DAZAP1, ELAVL1, ELAVL2, ELAVL3, ELAVL4, ENOX1, FMR1, G3BP1, G3BP2, HNRNPA0, HNRNPA1, HNRNPA1L2, HNRNPA2B1, HNRNPAB, HNRNPC, HNRNPD, HNRNPDL, HNRNPK, HNRNPL, HNRNPLL, IGF2BP2, IGF2BP3, KHDRBS1, KHDRBS2, KHDRBS3, KHSRP, LIN28A, MATR3, MBNL1, MSI1, NELFE, NUDT21, OAS1, PABPC1, PCBP1, PCBP2, PPIE, PTBP1, PUM1, PUM2, QKI, RBM28, RBM3, RBM41, RBM42, RBM46, RBM5, RBM6, RBMS1, RBMS3, RBMX, SAMD4A, SF1, SFPQ, SNRPA, SRP14, SRP68, SRSF1, SRSF2, SRSF3, SRSF5, SRSF6, SRSF7, TIA1, TIAL1, TRA2B, TUT1, YTHDC1, ZCRB1, ZFP36, ZFP36L2, ZRANB2
Column: elife-97682-supp5.xlsx-SH_U5-Gene; elife-97682-supp5.xlsx-SH_U3-Gene; elife-97682-supp5.xlsx-HEK_U5-Gene; elife-97682-supp5.xlsx-HEK_U3-Gene

Genes (6): ADGRA2, ADO, CTNNA2, FAT2, ONECUT2, RNF2
Column: elife-97682-supp7.xlsx-sT7_GDC_CESC_RNAseq-GeneSymbol

Genes (202): ABHD13, ABHD2, ACSL5, ADRA2A, ADRB1, AGTR1, AKR1B1, ALG10, AMPD1, ANKRD29, ANO10, ARF6, ARID4B, ARL11, ARL14, ARL4D, ASZ1, ATXN1L, C15orf62, C5orf24, C8orf48, CALM1, CAND1, CASP3, CAV1, CCR5, CDH10, CEMIP2, CES5A, CHSY3, CLDN20, CLDND2, CLEC4D, CNTN3, CNTNAP5, COL16A1, COX4I2, COX7C, CPE, CPEB4, CRLF3, CROCC, CRP, CXCR2, CXCR4, CYTH1, DCP1B, DENND4B, DIO3, DNAJB8, DSC2, DSCAM, DYRK4, FAM133A, FAM177A1, FAM228B, FBXO33, FBXO48, FUT9, GALNT14, GPR173, GPR88, GUF1, HEXD, HS3ST3A1, HSP90AB1, ID1, IFI16, IFT70A, ING3, INSIG2, ISLR2, KAT2B, KATNB1, KBTBD11, KCND1, KCNJ2, KCNMA1, KDM1B, KLF15, KRIT1, KRTCAP3, LILRB1, LMO4, LRP1, LSM2, MACIR, MACO1, MACROH2A1, MAGEA1, MAPT, MATR3, MGAT3, MGAT4A, MNDA, MPV17L, NACA, NCAM2, NDUFS1, NEUROD4, NFIB, NHLH1, NPAP1, NPC1, NPR3, OIT3, ONECUT1, OTUD1, OTUD4, PABIR1, PABPC3, PCARE, PCBD2, PCDHB13, PCDHB6, PDE10A, PHACTR1, PLCZ1, POSTN, POU3F2, PPP2R2A, PTPN21, PTPRK, PUM2, RAB1A, RAB28, RAG1, RBFOX3, RCAN2, RCVRN, RFXAP, RGPD4, RILP, RIMS2, RMDN2, RMI1, ROBO3, RPL10L, RPS23, RPS6KA1, S1PR1, S1PR3, SCN2B, SF3B2, SFN, SLC22A10, SLC25A33, SLC25A42, SLC30A9, SLC5A3, SLITRK1, SMAD6, SMPD4, SNN, SNRPA, SNX31, SOCS6, SOX11, SOX4, SP8, SPHKAP, SPRY3, SPZ1, SRRM3, STX17, SYPL2, TANK, TAOK3, TENT5C, TIPE1, TNNI3, TOB2, TPM4, TRAM1, TRIM13, TRMT9B, TSPAN15, TSR1, TTC32, TTC39B, UBA5, USP16, USP27X, UXS1, VPS50, WDR41, ZBED4, ZBTB18, ZBTB43, ZCCHC24, ZCCHC3, ZFP36L2, ZIM3, ZNF107, ZNF114, ZNF541, ZNF550, ZNF623, ZNF639, ZNF644, ZNF664, ZXDB
Column: elife-97682-supp7.xlsx-sT7_GDC_COAD_RNAseq-GeneSymbol

Paper: PMC11835390 (part 1 of 2)
